Gene lists read by software from the paper's tables and supplementary files (Rummagene). Names were converted to human gene symbols, whatever the organism studied; row order is not kept.

Genes (112): FUBP3, GTF2F1, SUPV3L1, SF3B1, GNL3, GPKOW, RBM15, NPM1, HLTF, AARS1, IGF2BP1, HNRNPC, FASTKD2, YBX3, HNRNPU, RBM27, SERBP1, LIN28B, DDX59, NONO, DDX24, DROSHA, SMNDC1, SF3B4, KHDRBS1, NKRF, PUS1, SRSF1, XRCC6, SAFB2, FTO, LSM11, DDX3X, EIF3D, TRA2A, HNRNPUL1, FASTKD4, DGCR8, AGGF1, PUM2, FAM120A, ILF3, HNRNPA1, EWSR1, SND1, ZNF622, PPIG, NCBP2, GRWD1, BUD13, CDC40, UCHL5, CSTF2T, ZRANB2, CPSF6, SUGP2, TIA1, SFPQ, KHSRP, EFTUD2, NOL12, AUH, DDX42, RBM22, XRN2, SLTM, TAF15, PTBP1, FKBP4, SRSF7, DDX55, SUB1, U2AF1, AKAP8L, DHX30, LARP7, TNRC6A, TARDBP, RO60, QKI, SBDS, SRSF9, PCBP2, IGF2BP3, SF3A3, BCCIP, FMR1, U2AF2, RPS11, IGF2BP2, MTPAP, PPIL4, NSUN2, EIF4G2, METAP2, RBFOX2, XPO5, HNRNPM, GRSF1, PRPF8, CSTF2, DKC1, FXR1, GEMIN5, SLBP, YWHAG, HNRNPK, DDX6, UPF1, LARP4, FXR2, RPS5
Column: mmc1.xlsx-Tab2_origin_of_eCLIP_data_sets-eCLIP_data_for
Caption: and eCLIP data from K562 and HepG2 cells for 112 RBPs available from ENCODE (**Table S1**)  Table S1. Sources and References for CLIP and RNA-Seq Datasets, as Well as RBP Binding Motifs, Related to STAR MethodsThis file contains 6 spreadsheets (tabs) in total, all dedicated to provide the source of data used to generate the main figures; including accession number of published iCLIP, eCLIP and RNaseq data. Tab 4 contains the motifs we considered high-affinity binding motifs of PTBP1 (Figure 2), and Tab 5 contains references to trace which RBP we presumed as potential binding partner of the pentamer motifs analyzed in Figure 6

Genes (14): HNRNPC, TARDBP, HNRNPK, KHDRBS1, QKI, ELAVL1, RBFOX1, MATR3, TIA1, SRSF1, SRSF9, HNRNPM, U2AF2, PTBP1
Column: mmc1.xlsx-Tab5_asL1_motif_search-References_for_the_motifs_associated_with_individual_RBPs_in_Figure_6A

Paper: PMC6108849
